Paper: PMC7430819
Source: Rummagene, which extracts columns of genes from supplementary tables. Genes are given as human symbols even where the study used another organism, and not in the table's order.

Column: 12864_2020_6940_MOESM3_ESM.xlsx-Sheet1-Gene_name; 12864_2020_6940_MOESM2_ESM.xlsx-Sheet1-Gene_name; 12864_2020_6940_MOESM1_ESM.docx-0-Gene_name; 12864_2020_6940_MOESM1_ESM.docx-1-Gene
Caption: (Table 1, Fig. 1). The number of such sites varied from zero (CUL7, FCGBP, LAMC**3**)  Additional file 3: Supplementary Table S3. Table including all relevant information at the genes of interest, including nucleotide information, gene location, amino acid information, allele distributions, and predictions of amino acid changes in the sites in which the alternative allele is also found in the giant panda. Red coloured cells indicate sites in which amino acid changes may have a functional influence according to at least one of the three tests: Polyphen-2, SIFT, or PROVEAN. D/D represents homozygous derived, D/A represents heterozygous derived and ancestral, A/A represents homozygous ancestral
Genes (11): COL5A3, ABCC6, APOB, POLR1A, LYST, CUL7, TTN, XIRP1, EHD3, FCGBP, LAMC3
